Paper: PMC4877093
Gene lists read by software from the paper's tables and supplementary files (Rummagene). Names were converted to human gene symbols, whatever the organism studied; row order is not kept.

Column: pone.0156002.s005.docx-0-Gene_symbol
Caption: IL-4. The top one hundred genes downregulated by IL-4 in HCAEC are listed in **S2 Table**  The top 100 genes downregulated by IL-4 in HCAEC.(DOCX)  Click here for additional data file
Genes (98): SLC22A12, SGPP2, N4BP3, DDIT4L, SMOC2, OR13C8, ZNF436, CYP3A43, ATP2A3, TPD52L3, FMN2, LRRC14B, EPN3, OSTN, FCRL6, ZNF551, NOG, ZNF208, SPANXB1, KAZN, GZMK, PPP1R1A, PTPN3, DISP3, CFAP47, ADGRG4, MYH4, REM1, FMR1NB, SGCD, PRKG2, PCDHA1, FAM47B, DGKB, ZNF846, NKAIN2, DNAJB8, GPR15LG, TTC16, PLB1, GALNT14, NLRP10, INMT, TMEM236, PARVG, PCDHGB1, NEK10, RNASE2, SPANXN3, CHI3L1, C5orf52, XAGE5, ZNF253, GPR151, KRT6B, APLN, SPEF2, MUC12, VCX2, ALPK2, DMGDH, ACOT6, KIT, ZCCHC13, MYL3, LEKR1, HAVCR1, TPTE2, STARD6, CSTL1, ARHGEF38, GPRC6A, CCKBR, HS6ST3, EPHA10, DNAH2, CSN3, SPINK4, TTC9, TCHHL1, FTCD, SPRR4, FSIP2, HAPLN1, FREM3, CEMIP, CEACAM3, RGS7BP, ADGRF5, TEX35, TMEM191B, SPATA13, SEMA4D, SEMA5B, IRAG1, SPINK5, ZP2, TAS2R5

Column: pone.0156002.s004.docx-0-Gene_symbol
Caption: IL-4. The top one hundred genes upregulated by IL-4 in HCAEC are listed in **S1 Table**  The top 100 genes upregulated by IL-4 in HCAEC.(DOCX)  Click here for additional data file
Genes (98): HTR2B, TMTC1, OXTR, KCND2, DUOX1, MMP7, INHBA, HS3ST1, PLCB4, ERAP1, ETNPPL, LOX, MYB, CCL20, PTCH1, FILIP1L, ACKR3, LIFR, CFAP300, ZNF415, PKD1L1, CH25H, DACT1, VSTM1, CRHBP, SOCS1, MTMR7, RBPMS2, MAP3K8, FABP4, SERPINB13, ELMOD1, ADGRE2, COL3A1, SMIM5, LRP1B, PMCH, SLC1A6, HAS3, OLFML2A, CHRNB2, TSLP, CCL11, MYH11, SLC10A7, FOXC1, MASP1, MYOM1, VIT, IGF1, SELP, BMP2, ANKRD55, C2orf81, AMIGO2, BCL11A, PCDHGC4, ZFR2, EFCAB3, FSCN3, SPDYE5, NAP1L3, DBF4, C5orf46, C6, KIR2DS4, RTP4, WNT5A, EFCAB9, HTR3C, FLRT3, IGFL2, IL6ST, SOX12, FXYD1, EGR1, CCL26, NUP62CL, SP5, VCAM1, OTOGL, UBD, FPR2, POU4F1, TMEM87B, IL33R, ADAMTSL3, KDF1, TCAF2, CIMIP4, NCF2, GDF6, CISH, DKK2, IL6, C2CD4A, H2BC21, BATF3
